Paper: PMC3806798
Source: Rummagene, which extracts columns of genes from supplementary tables. Genes are given as human symbols even where the study used another organism, and not in the table's order.

Column: pone.0076684.s002.xlsx-Feuil1-Gene_symbol
Caption: to Fsh, trilostane and Lh for these 102 clones is provided in the searchable **file S1**  Steroid-mediated and steroid–independent actions of Fsh on gene expression. The searchable excel file summarizes the effect of trilostane on the Fsh responsiveness of 102 testicular genes found to be regulated using the microarray approach (Clusters 1 to 5) and provides a comprehensive annotation including “Clone Name”, “Gene Symbol”, “Gene name”, GeneOntology terms and IDs (“Biological process”, “Molecular function” and “Cellular component”). Additional information, extracted from previous studies, is also reported and includes Lh responsiveness at stage I–II and stage III (Sambroni et al., 2013), testicular expression profile (Rolland et al., 2009) and androgen responsiveness (Rolland et al., 2013). The file also provides the quantile-quantile normalized expression data (Log-2 transformed) of the 102 clones found to be significantly regulated.(XLSX)  Click here for additional data file
Genes (39): AKT1 ANGPTL7 CCN4 CCNE1 CCNG1 CEBPB CEBPD CPVL CTH CTSL CYP2C9 E2F4 ETNK1 FASN FBLIM1 FCF1 FOSL2 GALNS GAPDHS GLRX GPAM HGFAC HSD3B2 MCM7 MMP19 NFKB1 NR2F2 ODC1 PGD PSMA4 PSMD1 PURG RBM47 RHAG RPL30 SLC25A5 SLC30A1 SLC7A3 TFPI2
